Paper: PMC9722670
Gene lists read by software from the paper's tables and supplementary files (Rummagene). Names were converted to human gene symbols, whatever the organism studied; row order is not kept.

Column: 42003_2022_4302_MOESM4_ESM.xlsx-Figure_1-Fig_1d
Caption: Supplementary Data
Genes (13): ARHGAP45 CD24 CD52 CD83 CXCR4 IL3RA LAG3 LILRB2 LILRB3 LY6D TNFAIP2 TNFSF9 ZBTB46

Column: 42003_2022_4302_MOESM4_ESM.xlsx-Figure_3-Fig_3a
Caption: Supplementary Data
Genes (16): ACLY ALDOA CS ENO1 GAPDH HK2 IDH1 IDH2 LDHA MDH1 OGDH PDHA1 PFKM PGAM1 PGK1 PKM

Column: 42003_2022_4302_MOESM4_ESM.xlsx-Figure_3-Fig_3b
Caption: Supplementary Data
Genes (20): ACLY ALDOA CS ENO1 GAPDH GPI HK2 IDH1 IDH2 LDHA MDH1 OGDH PDHA1 PFKFB3 PFKM PGAM1 PGK1 PKM SDHA TPI1

Column: 42003_2022_4302_MOESM2_ESM.pdf-3-name
Caption: First, we showed that CD**1**  Supplementary Information
Genes (16): ARHGAP45 CD24 CD52 CD83 CTDP1 CXCR4 IL3RA KLF4 LAG3 LILRB2 LILRB3 LY6D TNFAIP2 TNFSF9 ZBTB46 ZFAT
